Source: Rummagene, which extracts columns of genes from supplementary tables. Genes are given as human symbols even where the study used another organism, and not in the table's order.

Genes (246): ABRAXAS1 ACTR8 AICDA ALKBH1 ALKBH2 ALKBH3 APEX1 APEX2 APLF APTX ASCC1 ASCC3 ATM ATR ATRIP BABAM1 BABAM2 BARD1 BLM BRCA1 BRCA2 BRCC3 BRIP1 CCNH CDK7 CDKN1A CETN2 CHD1L CHD3 CHD4 CHD5 CHD6 CHD7 CHD8 CHEK1 CHEK2 CLSPN COPS2 COPS3 COPS4 COPS5 COPS6 COPS7A COPS7B COPS8 CUL4A CUL4B DCLRE1A DCLRE1B DCLRE1C DDB1 DDB2 DEK DNTT ELL EME1 EME2 EP400 ERCC1 ERCC2 ERCC3 ERCC4 ERCC5 ERCC6 ERCC8 EXO1 FAN1 FANCA FANCB FANCC FANCD2 FANCE FANCF FANCG FANCI FANCL FANCM FEN1 GEN1 GTF2H1 GTF2H2 GTF2H3 GTF2H4 GTF2H5 H2AX HELLS HELQ HERC2 HMGB1 HMGB2 HUS1 INO80 KAT5 KIN KPNA2 LIG1 LIG3 LIG4 MAD2L2 MBD4 MDC1 MGMT MLH1 MLH3 MMS19 MNAT1 MPG MRE11 MSH2 MSH3 MSH4 MSH5 MSH6 MUS81 MUTYH NBN NEIL1 NEIL2 NEIL3 NHEJ1 NSD2 NTHL1 NUDT1 OGG1 PALB2 PARP1 PARP2 PARP3 PAXIP1 PCNA PMS1 PMS2 PNKP POLA1 POLB POLD1 POLD2 POLD3 POLD4 POLE POLE2 POLE3 POLE4 POLG POLG2 POLH POLI POLK POLL POLM POLN POLQ POLR2A POLR2B POLR2C POLR2D POLR2E POLR2F POLR2G POLR2H POLR2I POLR2J POLR2K POLR2L PPP4C PPP4R2 PRKDC RAD1 RAD17 RAD18 RAD21 RAD23A RAD23B RAD50 RAD51 RAD51B RAD51C RAD51D RAD52 RAD54B RAD54L RAD9A RAD9B RAG1 RAG2 RBBP8 RBX1 RDM1 RECQL RECQL4 RECQL5 REV1 REV3L RFC1 RFC2 RFC3 RFC4 RFC5 RMI1 RMI2 RNF168 RNF4 RNF8 RPA1 RPA2 RPA3 RPA4 SIRT6 SLX1A SLX1B SLX4 SMUG1 SPIDR SPO11 SPSB1 TDG TDP1 TDP2 TIMELESS TLK1 TOP2A TOP2B TOP3A TOPBP1 TP53 TP53BP1 TREX1 TREX2 UBE2T UIMC1 UNG USP1 USP45 UVSSA WRN XAB2 XPA XPC XRCC1 XRCC2 XRCC3 XRCC4 XRCC5 XRCC6 YY1 ZBTB32
Column: 10875_2021_1050_MOESM2_ESM.docx-2-Region_Size_1_810_Mbp
Caption: years (range 24–48), and 64% were female. Patients’ clinical characteristics are described in Table **S1**  Supplementary file2 (DOCX 102 KB)

Genes (70): ALKBH1 ALKBH3 APEX1 APEX2 APLF BABAM2 BRCA1 BRCA2 BRIP1 CHD3 CHD6 CLSPN DCLRE1A DCLRE1C DNTT EP400 ERCC6 EXO1 FAAP100 FAAP24 FAN1 FANCD2 GEN1 GTF2H2 GTF2H4 HERC2 KPNA2 MBD4 MDC1 MGMT MLH1 MLH3 MMS19 MSH3 MSH6 OGG1 PARP2 PMS2 PNKP POLD1 POLD2 POLE POLG POLH POLL POLM POLR2E POLR2I PRKDC RAD17 RAD21 RAD23A RAD51B RAD51C RAD52 RAD54B RAG2 RECQL4 RECQL5 RNF168 SIRT6 SLX4 TDP2 TOP3A TOPBP1 TP53BP1 TREX1 UIMC1 WRN XAB2
Column: 10875_2021_1050_MOESM2_ESM.docx-4-Gene
Caption: years (range 24–48), and 64% were female. Patients’ clinical characteristics are described in Table **S1**  Supplementary file2 (DOCX 102 KB)

Genes (19): BRCA1 CHD3 CHD8 CHEK2 DDB1 EME1 ERCC4 MRE11 MSH4 PMS1 POLQ POLR2B POLR2D RAD17 REV3L TOP2A TOP3A TP53BP1 USP45
Column: 10875_2021_Article_1050.nxml--Gene
Caption: predicted pathogenic using American College of Medical Genetics and Genomics (ACMG) guidelines [30] (Table **1**)  Summary of novel, pathogenic and likely pathogenic variantsMRE11AUSP45BRCA1TOP3ACHD3POLQREV3LTP53BP1POLR2DPOLR2BDDB1PRKDC*CHD8PMS1AICDA*EME1ERCC4CHD7*TREX1*CHEK2MSH4LIG1*TOP2ARAD17

Paper: PMC8310859
